Source: Rummagene, which extracts columns of genes from supplementary tables. Genes are given as human symbols even where the study used another organism, and not in the table's order.

Genes (74): ACADSB ACO1 ACSF2 ADIPOQ AKR1C1 ALOX5 AQP8 BID BNIP3 CBS CD44 CD82 CDCA3 CDH1 CDKN2A CHAC1 CXCL2 DPEP1 DRD4 EGFR ENPP2 ETV4 EZH2 FGF21 FNDC5 GJA1 GLRX5 GOT1 HAMP IFNG IL6 KIF20A LCN2 MDM4 MEF2C MIOX MMP13 MT1G MYB MYCN NDRG1 NEDD4L NNMT NOX4 NR5A2 NUPR1 P4HB PARP10 PARP15 PCK2 PEBP1 PLA2G6 PLIN2 PML PPARA PROM2 PTGS2 RARRES2 RRM2 SLC1A4 SLC2A3 SLC7A11 SREBF2 STEAP3 TERT TF TFAP2A TFAP2C TFR2 TGFB1 TIMP1 TRIB3 TRIM46 TYRO3
Column: Table_2.xlsx-Sheet1-Supplemental_Table_2_Univariate_Cox_regression_analysis_of_differentially_expressed_FPTOSs
Caption: We identified 131 FPTOS-related prognostic genes by univariate Cox regression analysis ( **Table S2**)  Click here for additional data file

Genes (6): ACADSB CDCA3 CHAC1 GAPDH MYCN TFAP2A
Column: Table_1.xlsx-Sheet1-Supplemental_Table_1_The_selected_primers_of_FPTOSs_to_examine_the_gene_expression
Caption: to housekeeping gene GAPDH, and the selected primers for the FPTOSs were listed in **Table S1**  Click here for additional data file

Paper: PMC10098013
